Paper: PMC4841624
Source: Rummagene, which extracts columns of genes from supplementary tables. Genes are given as human symbols even where the study used another organism, and not in the table's order.

Column: v1.xml-Table_2-Unnamed_0; v1.xml-Table_3-Unnamed_0; v1.xml-Table_4-Unnamed_0
Genes (10): CXCL8 IFNG IL10 IL2 IL4 IL6 MSR1 RNASEL TLR4 TNF
